Gene lists read by software from the paper's tables and supplementary files (Rummagene). Names were converted to human gene symbols, whatever the organism studied; row order is not kept.

Genes (20): ASPM, AURKA, BUB1B, CCNB2, CDK1, CENPA, CEP55, DLGAP5, KIF20A, KIF2C, MAD2L1, NCAPG, NDC80, NUSAP1, PBK, RRM2, TOP2A, TPX2, TTK, UBE2C
Column: 12672_2024_1563_MOESM7_ESM.pdf-0-Unnamed_1

Genes (20): ASPM, AURKA, BUB1B, CCNA2, CCNB2, CDC20, CDK1, CENPA, KIF20A, KIF2C, MAD2L1, MELK, NCAPG, NDC80, PBK, PCLAF, RRM2, TOP2A, TPX2, UBE2C
Column: 12672_2024_1563_MOESM7_ESM.pdf-0-Unnamed_4

Genes (20): ASPM, BUB1B, CCNA2, CCNB2, CDC20, CDK1, CENPA, FN1, KIF20A, KIF2C, MAD2L1, MELK, NCAPG, NDC80, PBK, PCLAF, RRM2, TOP2A, TTK, UBE2C
Column: 12672_2024_1563_MOESM7_ESM.pdf-0-Unnamed_9

Genes (31): ADAMTS12, ARHGAP11A, ASPM, ASXL3, AURKB, CCNA2, CDC25C, CDCA8, CENPA, CENPF, CLMP, COL3A1, COL6A1, CYP4B1, ESPL1, FGF5, FOXM1, GALNT12, GPSM2, KIF11, MMP14, NEK2, P3H1, PRC1, PXDN, PYCR1, TOP2A, TPM4, TPX2, TRIP13, TTK
Column: 12672_2024_1563_MOESM10_ESM.pdf-0-Gene

Paper: PMC11576696
